Paper: PMC7189385
Source: Rummagene, which extracts columns of genes from supplementary tables. Genes are given as human symbols even where the study used another organism, and not in the table's order.

Column: 41598_2020_Article_63806.nxml--Degree_Centrality
Caption: hub genes in both the LN(+) and LN(−) group, five genes were downregulated and **2**  Selected hub genes by comparison DEG sets and hub genes from each group179DEG&LN(+)&LN(−)[26]median of expression (log2)APBB1SLC7A14JAM3PRELPLYSMD3RBPMS2LMOD1GEFTSALL2TNS1EFEMP2SYDE1CLIP3MRVI1PKN2AHSA2AKAP11TIMP2CDK1ABCE1PKD1SGMS2MGPHSPB8BOCDEG&LN(+)11FXYD6PDZD4SLC35A3TMED7SCAF1TUBMYH11C14orf132SPARCL1TRODEG&LN(−)[27]C14orf129C18orf32PDLIM7COPS4ADAMTSL3FHL1GPRASP1HMCN1GBP4JAK2MXRA8SETD1ARAB27BTNRC6ANUMA1MRPL50ZNF24LONRF2ZNF767ARFIP1USP33C5orf44ZNF720UBA3LDB2CDK10
Genes (59): ABCE1 ADAMTSL3 AKAP11 APBB1 ARFIP1 ARHGEF25 BOC C14orf132 C18orf32 CDK1 CDK10 CLIP3 COPS4 EFEMP2 FHL1 FXYD6 GBP4 GPRASP1 GSKIP HMCN1 HSPB8 IRAG1 JAK2 JAM3 KRABD5 LDB2 LMOD1 LONRF2 LYSMD3 MGP MRPL50 MXRA8 MYH11 NUMA1 PDLIM7 PDZD4 PKD1 PKN2 PRELP RAB27B RBPMS2 SALL2 SCAF1 SETD1A SGMS2 SLC35A3 SLC7A14 SPARCL1 SYDE1 TIMP2 TMED7 TNRC6A TNS1 TRAPPC13 TRO TUB UBA3 USP33 ZNF24
